Paper: PMC6787967
Gene lists read by software from the paper's tables and supplementary files (Rummagene). Names were converted to human gene symbols, whatever the organism studied; row order is not kept.

Column: or-42-05-1981.nxml--IGFBP
Caption: smoking status (Table I), clinical stages (Table II), chemotherapy treatments (Table III), and sex (**Table IV**)  Correlation between IGFBP mRNA level and OS in NSCLC patients with different sexIGFBP1IGFBP2IGFBP3IGFBP4IGFBP5IGFBP6
Genes (6): IGFBP1, IGFBP2, IGFBP3, IGFBP4, IGFBP5, IGFBP6
